Source: Rummagene, which extracts columns of genes from supplementary tables. Genes are given as human symbols even where the study used another organism, and not in the table's order.

Genes (20): ACAN, ADAMTS16, ADAMTS8, ANGPTL4, ANO4, C1QTNF3, CLEC3B, CXCL5, FGF21, FMO1, GASK1A, IFITM1, MEGF6, MYOC, RPH3A, SCARA5, SELENBP1, SLC10A6, SV2B, TNFSF18
Column: sciadv.adx0968.nxml-Table_1-Ensembl_ID; sciadv.adx0968.nxml-Table_1-Gene_symbol

Genes (18): DUSP23, DUSP9, FURIN, FYN, HCK, ITGA3, ITGA5, ITGA6, ITGA9, ITGAL, PIK3CD, PLK2, PSMA7, PSMC5, PSMD5, PTK2, RET, TGM2
Column: sciadv.adx0968.nxml-Table_2-Ensembl_ID; sciadv.adx0968.nxml-Table_2-Name

Genes (14): ABL1, ABL2, BRAF, FGFR1, FYN, HCK, ITGAL, KDR, LYN, MAP2K1, PDGFRB, RET, SRC, YES1
Column: sciadv.adx0968.nxml-Table_3-Drug_ID

Genes (17): AR, CEBPA, CEBPB, CEBPD, FOSL1, HLTF, LEF1, MAFG, MITF, MYF6, NEUROD1, NFATC2, NR3C1, POU2F1, SMAD5, TFCP2, TRIM28
Column: sciadv.adx0968_sm.pdf-1-Unnamed_1

Genes (10): BCL7A, CCDC106, CSF1, DNAJC3, GANAB, PDZD7, PPP1R18, RHBDF1, SMAP1, TECTA
Column: sciadv.adx0968_sm.pdf-2-Unnamed_0; sciadv.adx0968_sm.pdf-2-Gene

Genes (10): ARHGAP29, CHAF1A, MR1, NCF2, NPTN, OLFM1, S100A7A, THPO, TNFSF13, VCAM1
Column: sciadv.adx0968_sm.pdf-3-Down-regulated_genes; sciadv.adx0968_sm.pdf-3-Unnamed_0

Paper: PMC12346348
